Paper: PMC9547780
Source: Rummagene, which extracts columns of genes from supplementary tables. Genes are given as human symbols even where the study used another organism, and not in the table's order.

Column: 401_2022_2454_MOESM1_ESM.xlsx-Suppl_Tab_7-Unnamed_1
Caption: Supplementary file1 (XLSX 306 kb)
Genes (19): SFTA2 LTAP1 GBP3 RORA ANKRD34A C16orf95 RP1L1 DGKQ QKI GNA12 GMNC SLC26A1 COPZ2 SEZ6L2 CLU AMZ1 CR1 SLTM PNPO

Column: 401_2022_2454_MOESM1_ESM.xlsx-Suppl_Tab_10-Supplementary_Table_10_CSF_proteomics_associations_for_GMNC_and_C16orf95_loci_for_the_EMIF_data
Caption: Supplementary file1 (XLSX 306 kb)
Genes (1186): CA11 CTSS NRN1 VAMP2 TNXB VAPB P4HB DMKN SHISA8 PEPD AJAP1 APOE GRIA4 EPHB6 SERPINA1 EFEMP2 ST6GALNAC1 NLGN2 SEMA6A VMO1 CSPG4 ALB CLUH GMFB LAMA5 APLP2 CNTNAP5 TMEM59L SLITRK4 ACHE KRT5 OR2AG1 MFGE8 FCGBP CP PALM PRRG1 NECTIN1 PLXNB2 GSS ITIH1 DOCK10 LRP1B GGCT RCN2 WDR1 NXPH4 MMRN2 COL18A1 TRHDE CDH13 NRXN1 AMBP FKBP1A SLC38A10 LTF HPRT1 HFE C8B PRDX6 PFN1 C1QL3 SERPING1 RBP4 RGMA ICAM5 LRRN1 ADAMTSL2 DLD STMN4 CLN5 EDN3 UQCC4 SEMA3B CHI3L1 FCGR3B MMP14 CANT1 UBQLN2 SCN3B ADGRL1 ICOSLG GC PCSK2 TF C4B SNCG TNNC2 VWF HSPA2 FAT2 PCOLCE ALDOC LRRTM2 ANXA5 KRT9 SSC5D PRDX2 AP2B1 XYLT1 SELENOP COLEC12 ABHD14A NUCB1 GPC4 TFRC OLFM1 VIM MDK VWA1 CDH7 GLRX PCYOX1 F10 AXL B4GALT5 IGFALS ECM2 HS6ST3 SERPINC1 LRRC4B HP MANEAL PLD3 CSPG5 PGLS DDB1 SEMA4C MAN1A1 TAGLN3 POSTN SAA2 NPEPPS NLGN4X TMEFF1 NAGA ZNF648 OXT NCAM1 HABP2 CTSB MSTN CNTN4 ACTA1 ITIH4 IGF2 EFCAB14 KIT CSF1 IGFBP3 CUTA SFRP4 SERPINF1 PRRT3 CTSA EFNB3 OMD OMG S100A7 MEGF8 ANG RBP3 DIPK1C TPP1 MT3 CALM1 C1QTNF1 MASP1 IDS MAN2B2 C1R COL1A2 PTN HJV MMP17 FBLN2 GNS GGH ALDOA SH3BGRL3 LDHAL6A TEX15 HSPA13 HS6ST2 MT1A ING2 TIMP4 LINGO1 TNFRSF12A PTPRJ CLSTN2 F13B KRT24 ABI3BP CCN2 COL6A1 PIANP POTEE CNTN1 CSTB COTL1 CFHR2 ICAM1 ACYP1 CPB2 FURIN ANGPTL7 STMN2 S100A4 AMY2B BDNF B4GAT1 CPVL ARMH4 NPTX2 SPON1 FAM20C GFRA2 CPN1 FBLN7 IL6ST APCS DIPK2B MSN SORCS3 IGSF8 IGFBP7 BCAM LTBP4 ADAM22 DES NDRG4 LTBP1 TMEM132E DGCR2 NXPH1 YWHAG MXRA7 CHGB PPIAL4C GDF11 CHST10 MGAT1 ADAM10 KLK11 ROBO2 PCSK1N FSTL4 FBLN1 PCDHAC2 BLMH APOC1 IFNAR1 PCDHGC3 HEG1 VAPA SLC5A5 POTEI CCER2 ENO2 EPHA5 CDH6 CKB UBE2L3 EXT2 HEXB TPD52 SPON2 GRN PROC TIMP1 INPP5D PDGFRB C8G WFDC2 ENPP4 HSPG2 ENPP2 ACE LMAN1 TPI1 SLITRK5 GNAS B3GNT2 IFNAR2 PRCP CBLN1 RTN1 SHISA5 PPP5C SPINK1 SCGB1A1 CA1 BASP1 CACHD1 PTPRN2 LYVE1 COL6A3 CTSF APOH LAMB2 SCN4B MRC1 PGK2 GAA PDYN DPP6 CDH11 MATN2 CCDC126 CTBS AMY1A ADGRB2 PLXDC1 MDGA2 NTRK2 ADGRL3 PRSS23 C1RL CHST8 FMOD CDH9 STC2 CLSTN1 MIA3 APOA2 FN1 SLC6A1 C1QA CARTPT MAN2A1 CD59 DLST CAMK2B SDF4 EFNB1 SORCS2 SERPINA6 SCG3 DNAAF1 DSC2 CDKL1 TPM2 RCN1 TATDN1 KRT16 C1QTNF3 QDPR MANSC1 VCL HSP90B1 SERPINA10 CTSK CNTFR PGLYRP2 KRT10 THBS1 THBS4 SPOCK3 PLOD1 SIRPG OLFML3 BCAN PVALB CEMIP LOC102724971 GASK1B GPX5 C1QC DSC3 APOL1 ST6GAL2 DNAH5 HYAL1 EFNA3 ATP6AP1 NCMAP SEMA6D PTPRG GOT2 MCAM CALB1 MAN1C1 LCP1 PCDH1 PTPRS PGAM4 GAPDH PPIB GALNT13 CPB1 VNN1 PLD4 CD248 PTPRK VAMP1 GSN TGOLN2 OLFML2A TMSB4Y RECK SCG5 LAMA2 PCDHGC5 SIGLEC5 PTPRN NRP1 CNR1 GDA SST LFNG IGLON5 UBQLN4 FCN3 PKM CST3 GLG1 LCN2 GOLM1 SPARCL1 F2 SPINK6 PTGDS CEL CENPF FRRS1L SRGN HBZ CTSH UNC5C ART3 TXNDC5 LRRC4 IFI30 YWHAB CDH18 CDH4 FOLR1 CST6 CCK WFIKKN1 KRT26 LMAN2 EFNA1 KIAA0319L FITM1 GPR37 SCG2 LDHB SLC39A10 HSPA8 HSPE1 CYTL1 UCHL1 SCRG1 NCAM2 PDIA3 GALNT6 FTH1 PLXDC2 NPTXR ATP1B2 TREM2 PRKCSH ITGBL1 SELL NEU1 SERPINA3 PDIA6 SELENOF TAFA5 WFDC1 B4GALT1 ABCA2 ASAH1 CRISP3 CA2 PLTP PON1 SPOCK1 UBQLN1 DBI CTSO JCHAIN MAN2A2 TNR PILRA SPARC GOT1 IGF2R GOLM2 C9 PRAP1 VSTM2B CNTNAP2 FCGR2A KLKB1 MPZ MGP PGAM1 CPQ ACYP2 NICOL1 POFUT4 KLK6 POMGNT1 MST1 CXCL12 IGFBP6 SLC3A2 COL14A1 COL1A1 MIA PTPRT CGREF1 TMEM25 USH2A PROZ TMEM132A COMP TXN EFNB2 CHGA GSTP1 C7 ANPEP PTPRZ1 C4BPA C5 DCD CFB PCMT1 ADAM15 NPC2 PPIA SF3A1 FGFR1 RNASET2 A2M LAMP1 MXRA8 CHID1 ASPH CNTN3 SEMA7A C2 ATRN NRXN2 ADIRF ALCAM IGFBP2 LOX RARRES2 MDGA1 GLOD4 DKK3 SERPINA4 QSOX2 GPI XXYLT1 PREP NUCB2 KRT1 ZP2 SPOCK2 TIE1 LSR MAG GAP43 GALNT16 QPCT HSPA6 ALDOB VSIG4 SYT4 FGB BLVRB LYNX1 CA4 POTEF CDH22 DLK2 PENK SLITRK3 DMXL2 SULF2 FABP3 CDH8 SORT1 GRIA2 SEMA3G HBB TKT CD200 PLGLB1 LBP BTD HTRA1 CHL1 SYT2 DNAJC3 PCDH17 PIK3IP1 DNASE2 CD109 CD5L DPP7 LAIR1 FAIM2 MT1E SOD1 NID1 PRNP UACA HLA-G NTRK3 RNASE1 ECM1 TGFBI LAIR2 NGFR ECRG4 PCDH9 JAM2 UBE2V1 ADAM9 VCAM1 PROCR ENPP6 SEL1L HEPACAM SELENBP1 PGK1 KRT28 CD55 HSPA1A SAA4 PCDH8 APOC3 COL12A1 TAFA2 RGMB YWHAZ ACTBL2 CHRDL1 ADGRB3 COL15A1 OGN FUCA2 SERPINF2 FAP ITIH3 SORL1 MMP2 FRZB LGALS3 NEDD8 KRT27 CACNA2D2 ERAP1 LSAMP NOTCH2 TYRO3 EMILIN1 ORM1 VTN LAMA4 ATOX1 NPTX1 HAVCR2 CRTAC1 CTSL CLU VASN SYT1 EMILIN2 RNF13 COCH FGFR3 ESAM ROBO1 ADAMTS1 NTM CD163 RNASE2 NFASC SEMA3A STX12 DPP10 LRP1 COL28A1 KIAA1549L HSPA5 COL6A2 CLIC4 TGFBR3 SNED1 LRP8 YIPF3 HYI SH3BGRL CLEC3B MGAT5 F9 KNG1 TMED7 CSF1R ST8SIA3 AGRN TGM4 KCTD12 DSG2 PDGFA COL3A1 SEMA3C NPY B2M SIGLEC14 METRN MEGF10 LY6H CFHR3 ANXA2 NRP2 GAPDHS CD99 FAM174A CPN2 TNFRSF21 TTR GALNS KLK7 APP HPX PAM ACAN HSPA9 GBA1 EGFR NPTN OAF FBLN5 SPINT2 RTN4R CANX MDH1 SUN3 PLBD2 GPR37L1 TUBA1A DNER CBLN2 SPINT1 CLUL1 ITIH5 JAM3 COL5A1 AGT PGRMC1 SIAE LIPA SLIT1 AGA CNDP1 HBA1 FBN1 CALR C3 GAS6 GPLD1 CTSC PEBP1 FUCA1 ANGPTL2 TMEM132C EPHA10 C1QTNF4 RAB1A AHSG TPBG EXTL2 HPR FGFR2 HGFAC ADAMTS4 TWSG1 GALNT1 C4A IL18BP MELTF SAA1 MIF TAC3 MGAT3 FCGR2C KRT12 ORM2 APOD TCN2 NEFL PPT1 CAMK2D MFRP PRKAR1A BCHE SIRPA GDI2 KRT222 NRCAM CAPG CD14 ADAMTS8 CPD GALNT18 ISLR2 F12 THBS2 MDH2 PTPRR CCL14 CFH LAMB1 SIRPB1 TMSB10 CLASRP NEO1 KDM2A LRP11 NPPC PODXL2 C1QB SMPD1 HDHD2 LUM RTN4RL2 LGALS3BP KRT14 SHISA6 COL4A1 CD44 SMOC1 MEGF9 ERP44 EPHB2 F5 CACNA2D3 PLEKHB1 NPDC1 PLGLB2 CLSTN3 LGALS1 PTPRD STMN1 MT1B TAGLN C8A GOLIM4 SEZ6 ADAM11 HRG FSCN1 LRG1 SCN2B AZGP1 NRGN IGFBP4 CACNA2D1 MSLN IGLL5 SLPI CHIT1 S100A6 SERPINE2 TBCA VSTM2A GPX3 ST8SIA5 SEMA6B EXT1 CD9 RNASE4 HEXA COL4A2 MGAT2 EPHA7 TK2 SRPX SBSN GNPTG PBXIP1 WDR11 SERPINI1 PON3 NAGLU SERPINA5 FCGR3A GMFG GLDN CFD CNTNAP4 L1CAM LAMP2 PRDX4 YWHAE APOB METTL18 PTGR3 CYCS TIMP2 SERPIND1 APOC2 ENDOD1 LCAT PEBP4 PCDH10 ADM APOM OLFM2 XAB2 NDST1 CLIC1 MAN1B1 FOLR2 A4GALT PTPRF PSAP APOA1 C16orf89 HAPLN4 LGMN CPE SMPDL3B SGCE MINPP1 ADGRB1 CBR3 ENO1 SPP1 IMPA1 PLS1 APOF METRNL EPHA4 PPIC C6 PCSK6 CAMK2A ICAM2 VWC2 TALDO1 CRABP1 PNOC RPS27A CTSZ NCAN SUSD5 PPIAL4A B3GNT9 BGN APOA4 PRSS2 PROS1 CRELD1 PDGFB MDN1 HLA-DRA ELN ISLR CXADR MMP11 GPNMB GNRH1 MYOC PCDH7 GALNT7 SELPLG GALNT2 DDR1 FABP5 ARSA ADA2 CELSR2 CD99L2 IL1RAPL1 SNCA CADM1 PGRMC2 AKR1A1 GALNT15 RNASE6 PCSK1 CTSD GPR158 CDH2 RELN C1orf56 S1PR1 NID2 GDI1 MYDGF GLO1 PRRT2 CBLN3 NLGN1 SEMA6C PRSS1 MRC2 ALDH1A1 CA10 FSTL5 OPCML DEFA1 FETUB DTD1 QSOX1 PRG4 SEZ6L2 F11 CNTN2 LTBP2 FXYD6 FLNA VCAN RAD23B NOTCH3 CHI3L2 GRB2 THY1 PRELP MFAP4 KRT18 FSTL3 PAPLN AEBP1 CD93 SHBG TPM1 PHLDB3 DPT PLOD3 KITLG MERTK CBR1 GPC1 NSF CNTN6 C1S EPDR1 CD81 LRTM2 XPNPEP1 GSTO1 NEGR1 ADAM23 DDAH1 RIDA B4GALNT1 PLXNB3 ADAMTS2 NTNG1 SOD2 SEMA4D LAMC1 CSF2RA BPNT2 DCN NRXN3 LILRA2 ATF6B SYT7 SORCS1 CLEC11A KRT6B CDH5 MB PLA2G15 EXOC3L4 GANAB VGF IGLL1 FSTL1 FRMPD1 RTN4RL1 CETP CHAD FAM234B MAN1A2 CFP HYOU1 AFM STK31 PARK7 FAM3C CHST15 IGSF21 FGG ITIH2 SMPDL3A TRIM3 PIGR UNC5B ITM2B NDRG2 SCUBE2 FGL2 ATP6AP2 F13A1 WFIKKN2 KRT2 TMEM132B FOLR3 CDH1 GALNT17 OPTN IL1RAP SPRING1 PRDX1 PSAT1 WBP2 CHRD WSCD2 EFEMP1 SELENOM CBLN4 PLD5 A1BG HBD UGT8 NPM1 GALNT10 CADM4 SOD3 PDIA4 FGA MLEC SEMA4B MOG KIAA0319 IGFBP5 CXCL16 PI16 TMPRSS13 CFI DAG1 NBL1 GINM1 NAXE PITHD1 PLG EIF4G3 SLITRK1 NSG1 CADM2 TMEM132D UNC5D B3GALNT1 CFHR1 SERPINA7 CFL1 PZP ACTB ABCB9 LDHA CADM3 BMP1 TNC GM2A BSG TMCC1 CDH10 CPAMD8 NELL2 DCC GZMH SHISA4 LYZ NUTF2 C11orf87 NENF PVR SEZ6L CDH15 MANBA MARCKS PGM1 APLP1

Column: 401_2022_2454_MOESM1_ESM.xlsx-Suppl_Tab_10-Unnamed_1
Caption: Supplementary file1 (XLSX 306 kb)
Genes (1078): C1QTNF3 A4GALT SOD1 TYRO3 CYTL1 CNTN6 NDRG2 CACNA2D1 CHI3L1 RNF13 GPR37 C11orf87 PPP5C TNFRSF21 SULF2 F9 TRHDE LRP1B ENPP6 SELL C1QC MSLN ITIH4 VSTM2A FGB BCAM HRG ISLR ICAM1 FAM20C ENO2 SLITRK3 SELENOM SMPDL3A SERPINA1 GRIA2 APOC3 MB C4B PPIB RTN4RL1 SEMA3G KLKB1 NEFL A2M NPY NPTX1 CD81 CD163 SYT1 GSN SERPINA5 LSR C1RL PRSS23 GSTO1 DPP10 LRRC4B CHAD PARK7 MCAM S1PR1 FSTL3 PLOD3 CCK GOT1 KIAA0319 RNASE4 MAN1A2 DMKN EMILIN2 FGG IGFBP7 MDGA2 CBR1 CDH2 CD248 CXCL12 TNC FGL2 CSPG4 KRT5 CDH13 C5 SAA4 GANAB SPINT2 CA10 CDH22 DSC3 TIMP4 TXNDC5 FOLR2 FGFR1 MT1E TMEM59L TPD52 DGCR2 TMEM132C LOX ITIH2 PCDH17 SOD3 GLDN GPC1 COTL1 GDF11 ERP44 TIMP1 QPCT ITGBL1 CA4 FUCA2 MANBA DLST COL15A1 CA2 ECM1 LRRTM2 DCC TKT SPOCK2 ATP1B2 YWHAB SH3BGRL LGALS3BP GRB2 LTBP1 PCDHGC3 ASAH1 ADAM11 KLK7 PKM RTN1 KIAA1549L SST GLRX SF3A1 S100A4 NOTCH3 RCN1 POFUT4 NENF SORCS1 PTPRJ CLEC11A LCP1 SERPINI1 PLA2G15 BGN HS6ST3 SPINT1 LAMB2 LYZ SMPDL3B SRPX SCN3B NEO1 APOM CDH6 OLFML2A ADGRB1 CBLN4 PTPRD CLSTN1 NRP2 GOLIM4 HEXB ACYP2 NCAM1 EIF4G3 SERPINC1 HSPA1A CDH11 TMEM132D GNRH1 PRRT3 B3GALNT1 RNASE6 PRDX6 RGMB SCG3 ATF6B IGLON5 SELENOP GALNT16 ECRG4 DCN MDK EFEMP1 PGM1 GALNT13 TNFRSF12A CDH18 GAP43 COL6A1 F13B SSC5D ORM2 PVR PCDHGC5 LTBP4 PENK ROBO1 PCDH7 IGFBP6 NPEPPS CTSH CACNA2D2 GALNT17 LYVE1 ORM1 PRDX1 PDYN CHGB CD99 PILRA PDIA4 EPHA4 TGFBI EPHA7 COLEC12 NPPC AMY2B ABHD14A HBA1 ADGRB2 LINGO1 VCAN IGFBP5 OMD ISLR2 SEMA6D CCDC126 COL4A1 CACHD1 MATN2 SERPINA4 GOLM1 ALDH1A1 MEGF9 SLITRK4 CNTN2 HEXA METRN PLEKHB1 TGOLN2 NSF MDH1 APP VIM CD200 PNOC PTPRF SH3BGRL3 LDHA CHST10 SHISA5 COL1A2 CRTAC1 ITIH1 GALNT10 OLFM1 MMRN2 CLIC4 APOH GMFB IGF2R NBL1 FRMPD1 TPP1 PITHD1 IFNAR1 AP2B1 S100A7 EFNB1 CD109 LRRN1 APOC2 EXT2 LIPA MELTF CPN2 LAMA4 ADAMTS4 USH2A CSTB YWHAZ ADAMTS1 NID2 CTSL TAGLN3 LTF SPP1 NPTXR PODXL2 SEZ6L2 ALDOC EPHA10 NCMAP PRELP TK2 NUCB1 NXPH1 ANPEP PI16 RIDA CAMK2B CADM3 SPOCK1 BMP1 JAM3 HSPA13 CNTNAP4 C1S NECTIN1 CHIT1 MEGF10 F13A1 PCSK6 EXT1 CNDP1 TIE1 SOD2 FCGR2A PROS1 IGSF21 LDHB SPOCK3 HYAL1 MST1 NEDD8 DIPK2B APOE SLITRK1 EPHB2 HABP2 MEGF8 CETP F11 TXN GALNT2 NID1 GBA1 GLOD4 CD93 WFIKKN2 ACYP1 GLO1 RECK PLXDC2 MGAT2 TCN2 DDB1 TAFA5 BLMH LILRA2 FGA NAGA MFAP4 DLD B4GAT1 MAN2B2 PPIC A1BG FMOD NAXE PCSK1N TREM2 SEMA6C MLEC MERTK SCUBE2 C1QTNF4 CD99L2 LTBP2 CP NLGN4X SCG5 SNCA ADM MMP14 CDH9 PRAP1 XXYLT1 ANXA5 FAM234B HPRT1 LFNG UNC5C C6 HSPE1 RBP3 PRKCSH CLEC3B SLC6A1 TGM4 CPVL AKR1A1 C1QB SIGLEC14 FRRS1L RCN2 MRC1 MINPP1 PCDH8 ARMH4 CRELD1 PGAM1 MXRA8 DPT CHST8 CNTN1 PROC F10 PLD5 L1CAM ITM2B CD14 FABP5 CRABP1 C1orf56 HSPG2 VSIG4 POMGNT1 PTPRS GINM1 LMAN2 IGF2 TPI1 C8A SLIT1 CDH4 PTPRR SCN2B XAB2 TAC3 ITIH3 FBLN1 RNASE1 MSTN SERPINA6 CDH15 SERPINA10 CSPG5 LGMN VWA1 CDH1 GLG1 HLA-DRA MGAT5 CTSD CCN3 ZNF648 LBP SLC39A10 SEMA4B AJAP1 PDGFB VGF PLOD1 NOTCH2 SHISA4 DNASE2 B2M IGFBP4 GPI XYLT1 BASP1 VCL CHID1 KIT HEG1 HPX KRT1 PRRG1 SERPINA3 FITM1 AGA OPCML GALNT1 SEMA3A CTSO EFNB2 FGFR3 B4GALNT1 SORCS2 GSS TFRC PRDX2 TALDO1 CLUL1 CFD KRT9 GDA PGLYRP2 ST6GAL2 HBD PROZ LAMC1 ICOSLG RELN OGN PTPRZ1 TMEM132E CAMK2D NTM ABCB9 ADIRF ENDOD1 PAM SLC3A2 BTD ST8SIA3 GRN PGRMC1 PPT1 UCHL1 IFI30 RNASE2 BSG SIAE FAIM2 C1QTNF1 PGLS SERPINF1 EPHB6 C9 GOT2 FN1 CDH10 ROBO2 CLN5 MGAT1 MSN SCGB1A1 DSG2 CHRDL1 CNTNAP5 CBLN1 CDKL1 SDF4 KRT10 YWHAE THY1 CYCS GNPTG SYT7 ATOX1 ABCA2 ADAM23 ACTB NLGN2 FGFR2 PON1 C1QL3 ANGPTL2 SUSD5 SMOC1 F5 ATP6AP1 CFP GALNT7 RTN4RL2 NTNG1 PLBD2 CNTN3 SEZ6 MARCKS NPTX2 APOA2 FBLN2 MPZ ANGPTL7 CLIC1 SLPI ADA2 HYOU1 PALM SNCG GALNT15 SCN4B ZP2 SYT4 PDGFA SERPINA7 CPN1 SEMA4D SERPINF2 NELL2 CPE MDH2 C3 CPB1 ERAP1 SERPINE2 ENPP2 IGFBP3 FBLN7 CHRD C8G ATP6AP2 QSOX1 GGCT JAM2 DNAJC3 COL12A1 NEGR1 C8B GAS6 COL14A1 PROCR FKBP1A HTRA1 DDR1 KNG1 FABP3 ING2 SLITRK5 NPTN FSTL4 DDAH1 MRC2 NDRG4 CHST15 MDGA1 KIAA0319L CD9 DSC2 DNAAF1 SEMA3B STC2 SFRP4 VCAM1 ADAM10 CD59 LRP8 PPIA SRGN ASPH FSTL5 FAT2 LAMB1 NCAN PTPRN KCTD12 PTN FOLR1 PCOLCE ENO1 LSAMP PLTP OLFM2 NUCB2 FSCN1 AGT BDNF CFL1 CAPG AMBP CBLN3 CEMIP CNR1 TPBG VNN1 GOLM2 PTPRT LAMA5 TMEFF1 DKK3 LAMA2 GPR37L1 ECM2 C1R LY6H CSF1R CA1 EPHA5 MGAT3 PCMT1 PEBP4 EFNA3 RAD23B MT3 PEPD MAN1B1 THBS4 TMEM132A CNTN4 ICAM5 ST8SIA5 ACE CDH5 FSTL1 MANEAL CALR SHISA6 PFN1 NRXN3 GDI2 ARSA PREP IGLL1 COL18A1 ADAMTS2 CFHR1 PLXDC1 RPS27A KLK6 COL1A1 MAN2A1 SORT1 HP IDS AXL SEMA6A F12 WBP2 ALCAM SEMA4C EGFR CALB1 SEMA3C ITIH5 CTSC B4GALT1 IGFBP2 SPINK6 BCAN SIRPA CKB GALNS HSPA5 ADGRL1 NRXN1 CFI TF IL1RAPL1 ANG ADAMTSL2 RTN4R CHI3L2 LRTM2 B3GNT2 APLP2 COL28A1 ELN HEPACAM HAVCR2 GGH CTSB ESAM ACHE VAPA LCN2 APLP1 SLC38A10 NLGN1 UACA TAGLN COMP PIGR KRT14 WDR11 SPINK1 TPM2 SEZ6L IFNAR2 TAFA2 P4HB FURIN PDIA3 TRIM3 ENPP4 FAM3C EFCAB14 TNR RNASET2 RARRES2 LRG1 GNS GFRA2 CRISP3 FCGBP EMILIN1 NPDC1 POSTN SEMA6B TGFBR3 HBB CTSF ATRN C16orf89 CLU ALB UNC5B PRRT2 FTH1 MOG SLC5A5 EFNB3 S100A6 F2 CST3 VMO1 JCHAIN KLK11 EDN3 FCGR3A LAMP1 METRNL CPQ TBCA SHBG LGALS1 CXADR APOB FRZB PGK1 SPARC LUM CELSR2 SPRING1 AZGP1 APCS PVALB YWHAG CDH7 MAN1C1 KITLG CCL14 CFHR2 APOC1 UQCC4 PCDH1 PCSK2 CANX CHGA CANT1 SEL1L TTR COL6A2 CCN2 HAPLN4 PBXIP1 WSCD2 CFB SMPD1 KRT16 ART3 MYOC CD44 EFNA1 VAMP2 LAMP2 PTPRG SUN3 CSF2RA DIPK1C GC PLXNB2 SORCS3 ADAM15 MMP17 NRXN2 PEBP1 NCAM2 CXCL16 CBLN2 NSG1 MAN1A1 FAM174A SPARCL1 PLD4 COL3A1 ICAM2 MXRA7 C1QA CPD CCER2 WFDC1 CGREF1 LCAT NAGLU NUTF2 DBI WDR1 THBS2 CAMK2A ADGRB3 TMED7 PCYOX1 PLG C4BPA SAA1 RBP4 HGFAC DAG1 STMN1 GPNMB GM2A NRP1 APOL1 CA11 AHSG GSTP1 THBS1 LAIR1 STX12 GPR158 TMEM132B MAG PTPRK TNXB SERPING1 DPP7 NTRK2 NDST1 GRIA4 SPON1 AGRN MIA APOD PCDH9 OLFML3 MMP2 ABI3BP QSOX2 EPDR1 PTPRN2 DTD1 CST6 IL6ST GPLD1 UBE2L3 SORL1 VTN NFASC PDGFRB LRP1 CD5L YIPF3 MASP1 GAA TMEM25 PAPLN NRN1 SBSN ADAMTS8 PLXNB3 CLSTN2 FBLN5 PRG4 ADGRL3 CFH NGFR MFGE8 MANSC1 APOA1 PCDH10 NTRK3 COL5A1 GAPDH CHL1 GPX3 IMPA1 CTSZ CDH8 FCN3 B3GNT9 LYNX1 UBQLN2 MIF CALM1 AEBP1 CADM4 CLSTN3 NXPH4 DCD CARTPT NRGN TWSG1 BPNT2 SPON2 PLD3 DEFA1 SELENOF DPP6 COL4A2 PCDHAC2 EXTL2 FLNA HDHD2 COL6A3 PCSK1 CACNA2D3 PRKAR1A NRCAM LMAN1 COCH CUTA TIMP2 IL18BP PRSS1 SCG2 QDPR CTBS SGCE SELPLG C7 ADAM22 CPB2 OAF SCRG1 UNC5D SEMA7A NEU1 ALDOA BLVRB CNTNAP2 CNTFR BCHE MFRP MDN1 PIANP FXYD6 MYDGF PRCP PDIA6 ADAM9 MGP CADM1 IL1RAP VWF GALNT18 OMG MIA3 AFM VSTM2B ST6GALNAC1 DNER GNAS VWC2 LGALS3 SNED1 FUCA1 PIK3IP1 PSAT1 HSPA8 VASN EFEMP2 MAN2A2 NPC2 IGFALS CADM2 PTGR3 RGMA CD55 ANXA2 GASK1B DLK2 CSF1 WFDC2 PTGDS SELENBP1 CTSS FETUB PSAP LRP11 SERPIND1 HSP90B1 C2 PRNP GALNT6 CTSA FBN1 IGSF8 APOF

Column: 401_2022_2454_MOESM1_ESM.xlsx-Suppl_Tab_11-Unnamed_1
Caption: Supplementary file1 (XLSX 306 kb)
Genes (670): THBS1 F3 HAMP SECTM1 COLEC11 CPE FABP3 PRSS22 PF4 YWHAE TIE1 SHH PLA2G10 CTSH TAGLN2 PLAU TFF2 SERPIND1 PYY SERPINE2 ADAM12 SFN PRLR STAT3 SEMA3E KLK8 CCL18 SPARCL1 CNTN4 MIA LGALS3 IL18R1 AGRP S100A6 POMC ACP1 EPHA1 LRIG3 GDF15 FETUB LILRB2 NAAA WIF1 KIT ACY1 YWHAQ DKK1 IGFBP5 CCL16 MAPK3 TNFAIP6 IGF1R RPSA IL27RA FASLG SERPING1 CCL4L1 NAGK NEGR1 IL22 LGALS8 IL9 CKAP2 MRC1 GPC3 TNFRSF6B IL12RB2 CAMKK1 IFNGR2 POSTN CCL23 RASA1 AK1 PGF PRKACA NME1 C7 AIMP1 AIF1 PTPN11 SBDS TYK2 JAG1 CD47 CFC1 MAPK11 IL19 SMOC1 MPO CLEC4M ECM1 TIMP2 EFNA3 GHR HAAO CRIPTO NTN1 ANGPTL4 IL24 CTSA IGFBP4 NRXN3 TNFSF8 CD177 KIRREL3 IMPDH2 PRTN3 EFNB1 SPINT1 LYZ PCSK9 CXCL10 TNFRSF19 CTSD PRKCB CDNF EDA2R PLAUR CD300C AMH UCHL1 ICAM2 CHI3L1 CD59 KDR CNTFR HS6ST1 CAST CXCL12 KLK11 PLXNC1 CA10 TFPI PFDN5 SIGLEC7 SHC1 NTRK3 FAS C1QBP BCAM EFNB2 CCL22 DPT NSFL1C LYVE1 HTRA2 CNTN5 VEGFD UBE2N VEGFA TPSB2 EGF ACP5 GPC5 CD55 CLEC11A CNDP1 LY86 SUMO3 CD163 APOL1 HSPA8 EPB41 BAD TPI1 ERBB3 IL36A HSPD1 PCSK7 GRN SNCA SLITRK5 TGFB2 EFNA2 GPNMB LSAMP SPP1 SLPI EIF5A CADM3 IL20RA SOD3 GPI CHIT1 FN1 PLAT PDGFA BCL6 EPHB2 MATN2 NLGN4X BST1 CNTN1 CCL14 CYP3A4 SOD2 IFNGR1 CCL11 PDE5A LDHB CRK DBNL DLL1 PSME1 PAFAH1B2 AGT PGK1 HSP90AB1 HAVCR2 ROR1 CCL5 F7 IGFBP2 FAM3B TGFBR3 GFRA1 DLL4 LGALS3BP CDH1 WFIKKN2 SEMA6B CPNE1 STIP1 THBS4 IGFBP3 NPPB IFNG FGF19 HEMK2 TNFRSF14 MMP14 VTN EPHA10 BOC GPC6 PRSS2 CD86 GAS1 NRP1 CTSB SERPINA10 FRZB CHRDL1 CRP FGFR1 THBS2 ICAM1 DKK4 SERPINF1 AHSG UNC5C GDI2 DIABLO VTA1 REN BGN TXNDC12 LEPR CCL21 TLR2 RGMB ANXA6 ROBO2 APP APCS CRYZL1 ENO2 IL16 FGF16 UBE2I ISLR2 HPX LTBP4 FLT4 IDUA VCAM1 SELL HGF CD48 DSCAM ISG15 IGF2R CXCL11 SELP FCGR3B LGMN MUC1 ANGPT2 IMPDH1 RAC1 MMP9 GZMA PPIB RAN SLAMF7 LRRK2 LRP8 CADM1 SIGLEC14 PTHLH EFNA4 CTSS C5 DCTPP1 CD33 KLKB1 HNRNPA2B1 PDE1A DSC2 TPT1 PPIA CCL2 CSK GDF11 TNFRSF21 BMP6 RETN SPOCK1 TNFRSF10D NGF COLEC12 SNRPF RSPO3 YWHAB ERAP1 CD84 LBP CA4 NRXN1 C3 APOE DHH TNFRSF17 GPD1 SERPINA5 PAK6 CPB2 PTPN1 SST ADAMTS15 MRC2 SERPINF2 RELT NCAM1 KNG1 BMPR2 ANG SHBG LCN2 ACAN SERPINA3 UFM1 UBE2G2 DKK3 SEMA6A IL13RA1 BCL2A1 IBSP VEGFC PEBP1 PLG MSTN NOTCH1 IL1RAP RARRES2 FGF7 ENTPD1 PI3 PLXNB2 CCN2 CHKB ESM1 FAP TNFRSF4 ERP29 INHBA IL18BP PGD CFHR5 NOG FSTL3 PGAM1 PRSS1 GRB2 RSPO4 CLEC7A EDAR UFC1 PDIA3 CAMK1 ENO1 CASP10 CLIC1 CTSZ CXCL8 MMP7 INSR ASAH2 EFEMP1 RBP4 RET RPS27A HGFAC POR TFF3 EPHB6 CAT AREG MCL1 ANP32B TKT OMD NME2 MB CA3 PIANP CDON SMPDL3A CFB BCAN SET IL6R PPA1 CHL1 CHGA CLU FOLH1 F5 FCGR1A CAPG ULBP3 SPOCK2 WNK3 MIF AMIGO2 PRDX1 CFD IGFBP1 MAPK14 IL17RB ADCYAP1 CKB LRP1 CST3 IL34 CD36 TNFSF13B ADAM9 HSPA1A CTSE NTRK1 CA1 PDE4D SCARF1 STC1 TGFBI SERPINA1 SCGB2A1 GNS L1CAM ALCAM EFNB3 TNFRSF1A MMP2 PDGFRA SEMA5A JAM2 LGALS9 ADAMTS13 CTSF EFNA5 ANXA1 AIP MDH1 CD109 C2 CFH F9 GFAP GPC2 MMP8 CCL15 FCER2 UNC5D PLA2G7 IL17RA IL1R1 MMEL1 ECE1 IGF1 MICB XPNPEP1 TIMP3 CNTN2 CSF1R OLR1 ICOSLG S100A4 B2M LAYN MET SERPINA7 F2 IGFBP6 PPIF LMAN2 PA2G4 IL10RA PROS1 CD274 EIF4H GSN ADIPOQ GSTP1 RTN4R ADSL GFRA2 ESAM VSIR IL33R NTRK2 CXCL16 PROC CYCS CD5L BID MMP1 GDF5 PIGR PRDX6 LEP DCN ADGRE2 APOM ALDOA ARSA IRF1 AKR1A1 BGLAP FGF10 CDH5 BMPR1A COTL1 HNRNPAB FYN AFM CHST6 SIRT2 EREG HPGD ICAM5 TYRO3 NRCAM LIFR KPNB1 TPM4 CD83 EGFR UBC SGTA IL1A CXCL1 FGG PDGFRB UBB CRELD1 TF SERPINC1 REG4 TNFRSF11A FGFR2 TNFSF12 CCDC80 HINT1 NTN4 NID2 F11 HHLA2 FAM3D ITIH4 SIGLEC9 BSG C9 CFI COL18A1 NID1 STX1A F10 LILRB1 BMP7 GP6 IDS IL1R2 NOTCH3 PRL IL6ST MFRP SERPINA4 ALB TNC IFNAR1 LYN IGFBP7 SPON1 FSTL1 NBL1 PDCD1LG2 C6 SPARC CD93 JAM3 RGMA ADM LRP1B CFL1 CSF1 ENTPD5 PTEN SELE FCGR2B EPHA2 CD200 PRKCG COMMD7 IL3RA PPBP KRT18 DPP7 SIRPA MSN REG1A TNFSF15 CD209 EPHA5 HAPLN1 GPT FLRT1 EPHA3 DDR1 CST6 VWF PAPPA ESD A2M STAT6 CSRP3 CFP TNFRSF1B TIMP1 LCMT1 C1R RAC3 DCTN2 DDR2 FUT5 FCN3 MST1 MED1 ANGPT1 HJV HP PLA2G2A PLA2G5 FLRT3 FLRT2 LUM CCN4 YWHAZ CSF3 GNLY

Column: 401_2022_2454_MOESM1_ESM.xlsx-Suppl_Tab_15-Unnamed_5
Caption: Supplementary file1 (XLSX 306 kb)
Genes (71): TREM2 HS3ST1 EGFR ABCA7 BIN1 EPHA1 BLNK SORT1 DGKQ TNIP1 APP SIGLEC11 PICALM HS3ST5 SHARPIN JAZF1 PLCG2 MYO15A CR1 PRDM7 NME8 RBCK1 APH1B RASGEF1C SCIMP LIME1 FOXF1 TSPOAP1 DOC2A ZCWPW1 KAT8 ICA1L TSPAN14 ABCA1 FERMT2 PLEKHA1 ABI3 PTK2B COX7C CCDC6 ADAMTS1 CD2AP NCK2 RHOH KLF16 CTSB GRN ADAM17 WDR81 ECHDC3 ICA1 MME CTSH IL34 ACE PRKD3 MAF SNX1 CLU CASS4 SPPL2A RITA1 LILRB2 ADAM10 TMEM106B INPP5D MS4A4A SPI1 MAPT OTULIN UMAD1
